Source: Rummagene, which extracts columns of genes from supplementary tables. Genes are given as human symbols even where the study used another organism, and not in the table's order.

Genes (71): PEMT, HCFC1R1, CCL20, CKLF, SNX5, CDK6, INO80C, CCL3L3, SRM, LMNA, BOLA2, IL32, CKS1B, APEH, SLC25A1, S100A6, PDIA6, NDUFAF2, COPS6, NHP2, NSDHL, PRDX4, SFXN4, MCUR1, THBS1, SNU13, SQLE, ACADM, DUSP23, ATP1B1, FABP5, ZBED2, GLB1, NCAPD2, TMEM97, STAT1, NDUFC1, RABEPK, SEC23B, RGS16, TNS3, LRP8, COL6A3, RFC4, MYB, RPS7, CCL5, PIGP, C19orf12, SLC39A1, M6PR, EPDR1, THOC6, HIRIP3, HSD17B10, ACOT7, CCL4L1, PPIA, MAPK13, FEN1, SYT11, TM7SF2, CCL3, PDCD5, NDUFB6, GEMIN6, PSMA3, ADCY3, CHCHD10, GGCT, PTGFRN
Column: 13104_2015_1039_MOESM6_ESM.xls-Cluster1-Gene

Genes (137): VDR, TM4SF19, CD151, STIL, CD70, FADS1, COPRS, NCS1, FSD1, LIF, CENPW, S100A11, HJURP, RNFT2, NEFH, IGFBP2, SKA1, CHN1, PPP1R3F, DPP3, KCNN4, CHRNA5, HUWE1, GLRX2, TMEM14A, AP1S1, FAM174B, GSDME, NQO1, KIFBP, AHCYL2, EMC9, TBC1D16, SRI, TLCD1, CEP15, NT5DC2, ALDH7A1, CDKN3, SLC2A8, SLC39A4, RCAN1, CBX2, PDLIM7, RAB23, CAMK1, SLX9, PIGF, SERP2, CCR4, TIAM2, PSMC3IP, SLC25A4, MELK, PALLD, ZWINT, TK1, IL9, EVA1C, WDR83, PCBD1, FAM43A, RDX, VASH1, KIF11, PLP2, DHFR2, FAM110A, ICMT, NME1, PRXL2A, SMCO4, FBXO15, BATF3, KHDRBS3, PSPH, ATP1B1, RASGRP3, SULT1A4, DNAJC12, HIBCH, NAPSA, SPC25, DIXDC1, GJB2, ANTKMT, RORC, KIFC1, EBI3, AGMAT, GALM, MORN2, SDHC, LAIR2, RYR1, POLA1, RPL36A, DHRS9, KLRD1, ANXA6, FAM241B, PPME1, AUH, MYO5B, CCR6, RAD50, TMPRSS6, COL6A3, F5, CDC42, CAVIN3, NFS1, CSF2, IL24, CMC1, KIF15, SLC39A14, RDH10, SQOR, HOPX, PLPP1, DYNC2I2, NIPAL4, C17orf58, IL1R2, STIMATE, SLC38A5, BCAR3, NCAPG, LPAR5, TCEAL9, RTKN, SLC27A2, ASPH, ENKD1, INPP4B, TGFBR3
Column: 13104_2015_1039_MOESM6_ESM.xls-Cluster2-Gene

Genes (60): DYNLL1, FNBP1, SEC61A1, MCM3, KRTCAP2, NDUFV1, KDSR, CMC2, CRIP1, ELOC, PPP1R14B, LRRN3, CAB39, IL2RB, HMGCS1, BATF, REXO2, GAK, NOTCH1, COX5A, ARPC5L, SRSF10, PPP1CC, CDKN1A, ADAM19, CORO1A, MFNG, CMTM3, RASAL3, LDLR, FAAP100, MANF, ENY2, PTBP3, GBP2, MRPS22, NPM3, INSIG1, PSMB8, OCIAD2, WDR6, GUCD1, DNMT1, IMPDH2, BOLA2, RAB8A, TMEM147, DDIT4, PTDSS1, SEC24C, CTSL, STAT1, S100A10, TDG, PRORP, GNPDA1, CD52, GTPBP6, PSMA6, BHLHE40
Column: 13104_2015_1039_MOESM6_ESM.xls-Cluster3-Gene

Genes (75): TMEM183A, SEC16A, TBC1D10C, USP3, JUNB, BCL6, PGGHG, EDC4, SNRK, CCNL1, LEF1, SGSM2, TRIM8, PHF11, PRKCH, SGK1, ZAP70, BIRC3, LRRFIP1, TYK2, NARF, RAB3GAP1, MBP, TOP2B, OCIAD2, STING1, FCMR, RBMS1, PPP6R3, NBPF12, CYTH1, FYN, ANXA1, PLEKHM2, UPP1, RAPGEF6, CHFR, LITAF, ABTB3, IRF1, KLF6, PUM1, STAT3, INF2, VHL, ARHGAP9, SLC66A2, AKAP17A, PI4KA, RAPGEF1, ARID5B, FAM107B, RBM23, WDR82, MYADM, TGFBR2, CBLB, PELI1, MX1, HNRNPC, NFKBIZ, RGS1, RYBP, CERS6, JUN, CCNY, STAT2, TOX2, MAL, FOXO1, CCM2, NINJ1, SP110, ARHGEF3, MAPRE2
Column: 13104_2015_1039_MOESM6_ESM.xls-Cluster4-Gene

Genes (160): CYSLTR1, GBP1, DACH1, TRAK1, IRF7, CCM2, RBCK1, DUSP10, OPA3, ZNF318, CAMSAP2, TRIM39, CCNYL1, TRIM56, CASP4, REC8, NCALD, LONRF1, PDE4DIP, PNPLA8, FIG4, ELF2, PGBD1, PCGF1, ABCC1, IPCEF1, TNFSF8, COL18A1, LAMP3, SLC35F6, LAG3, TMEM140, NRBP1, PML, TMBIM1, DAPK1, XAF1, ZNF234, SSH1, FAM184A, ITIH4, GATA3, CXCR5, RP2, FES, PHLDB3, LY9, SULT1A4, ZC3HAV1, RAB43, NFATC3, RPS6KA5, TSPAN9, NIN, DACT1, RNASEL, GRAP, LCP2, SPON1, EPHA1, DHDH, ZDHHC14, N4BP2, BMPR2, FIZ1, TNFAIP1, ELK4, SNX29, SKAP1, CELF2, PARP11, ALDH6A1, MRPL2, GRK6, PTGER2, DTNBP1, FLVCR2, SGPL1, CASP1, NFATC1, SIRT1, ZNF444, MUC1, CTDP1, LINS1, CAPN15, ATF4, HSH2D, DDR1, ST8SIA4, GALR2, SOS1, SMPD1, MAFF, NLRP2, DDX17, ARID5A, CD84, PLCL1, GBP5, NR1D2, SOCS3, RASA2, HABP4, SLAIN1, UHMK1, SYT15, ZNF821, LCK, PRDM1, IL16, CCND1, PYHIN1, CIAO3, PSMB8, AKAP13, NPAT, RCSD1, C2CD2, CFAP36, SBNO2, UGCG, TMEM154, SPIN1, DHX58, PRKX, ALKBH8, UBR1, RGPD1, IL10RA, CNIH2, SAMD3, PDE7A, RAB27A, MAPK11, CASP7, NMI, NUAK2, PLLP, BCL3, GIT1, PI4KA, TIPE1, PAFAH2, SESN3, GSE1, TNIK, SPSB1, ELL2, CDK13, SP110, GIT2, LRRC8A, CDC42SE1, GALNT10, ALG11, UBA7, RBMS1, RPS6KA2, CASP9
Column: 13104_2015_1039_MOESM6_ESM.xls-Cluster5-Gene

Genes (105): IRS2, LRATD2, IL4R, MAD1L1, RAB5C, TMEM131L, GPRIN3, FYN, SMAD3, ZBTB17, OGFR, TBC1D2B, ST3GAL1, LEPROTL1, GPR132, VGLL4, CTC1, AXIN2, SERPINB1, SYTL2, TESPA1, SMAD7, PDPR, HOOK1, ZCCHC14, CDC42SE1, PHLDA1, TENT5C, IVNS1ABP, PITRM1, UBL3, ARID5A, KRAS, UBE2L3, RALGAPA1, MIDEAS, MEF2D, HAPLN3, TBC1D4, PISD, SYTL3, LYSMD4, TMC6, IFT20, TRIM22, TAGAP, MBP, ST3GAL5, MAP1LC3A, STAT3, LPAR6, GPR18, VPS37B, HELZ2, RORA, IGF2BP3, PNPLA7, UBASH3A, JADE1, MAP3K1, CYLD, RGS2, TRAPPC8, DIP2B, RIPK1, NIN, RELA, RNF10, PDE3B, FCGBP, STAT4, IGFLR1, PTEN, TRIB2, RCE1, EIF2AK2, P2RY10, RELB, CYTH1, REC8, KLHL22, MX2, ADA2, GFI1, SIPA1, IDS, AUTS2, SNRNP35, MAL, ADD3, TLE4, CHD7, SMARCA2, AKAP13, MYD88, ATM, ARHGAP9, LAX1, RRBP1, TAP2, IRF7, FRAT2, DCP2, ENTPD4, HIVEP1
Column: 13104_2015_1039_MOESM6_ESM.xls-Cluster6-Gene

Genes (303): CHST3, NCALD, LPCAT2, SIPA1L2, DAZL, EDARADD, JOSD2, OASL, CLIC5, NHS, PPFIBP1, FAM162A, TYMP, CCDC74A, ANKRD6, CAMTA2, MSH5, IL17F, TUBB3, GCNT1, STK11, KIF14, OSBPL10, C4BPB, ROR1, SCLY, CYTL1, CDV3, RPL37, RIOX2, SHISA2, RPS6KA4, ANKRD17, ALDH7A1, CALD1, PTGIR, SLC35G2, TXNDC11, MYO5C, ELL3, GUCY1A1, LRP11, IL2, TSPAN17, MT2A, RTL8A, KIAA0040, TSHZ2, JAG2, CABLES1, SEPTIN11, DPCD, IL23R, KIF1A, COL15A1, LIPG, PTCHD1, PROS1, NIPAL1, MID1, IL22, DHODH, GGT1, CTDSP1, SPR, ANO7, MUC1, NEK1, PDE7B, FAM167A, CTHRC1, TSKU, CCL22, TNFRSF10D, AP4M1, AMMECR1, NCEH1, SFTPD, GAL, DLK2, ANXA2, TSPAN13, PPARG, PSME1, PHEX, SAMD9L, CHEK2, ANKRD35, MCTP1, AIM2, PSEN2, FRAT1, TEAD4, TSR1, C10orf67, RGL1, CD1B, CD1A, FUT8, PTHLH, SYP, RASGRP4, TM7SF3, LARP6, SYNE2, ALDOB, FNDC9, NUP50, MAP7, SULT1A4, HAMP, NFIL3, COL6A1, CYB5R2, PTMS, GAD1, FBXO6, C1orf56, RYR1, TMEM154, TIPE3, IL4, GSTA4, RAC3, CIB2, BMPR2, NFATC3, HSD11B1, LINS1, DIXDC1, OTUD7A, VLDLR, C2CD2, LRRC32, TMEM273, FNBP1L, DACT3, ADGRG5, PLAGL1, PLPP5, TMEM200A, CDC42BPB, RGMA, FAR2, TLCD5, MCOLN2, ATL1, PMCH, ZDHHC14, ABCG1, AFF3, ID1, OAS3, ING5, CXCR3, PRR11, ARHGAP27, RAB13, EIF4EBP1, AFAP1, NAT14, ICOSLG, LAIR2, IL26, PRICKLE1, CCNL1, KLHL13, EPHX2, ZC2HC1A, NPDC1, IMMP2L, IFNG, KCNJ2, BEX1, MICAL2, EFCAB11, H4C8, IFIT3, KLHL15, CTXN1, INAVA, ME3, CDR2L, AMPH, RCBTB2, ANG, KIT, ATP2B4, HAGHL, CXCL12, PLXNB1, L3HYPDH, DUSP10, GNG11, PTPRR, KATNAL1, F2RL1, PRG4, SIRT5, ATAD5, MAP3K20, PSD3, NKD2, PARD6A, RAB23, NEIL3, NDRG4, RGL2, TRIM6, CDH1, PDLIM7, NANOS3, SOCS3, FOXP4, GPR174, IL12RB2, CASP4, ETV5, TIFA, CNP, SIRPG, EXOG, SYNGR3, IL1R2, P4HA2, BDH1, IL9R, ZBTB7C, ARRB1, RAB38, ALDH4A1, NFATC2IP, PARP3, TAC1, HVCN1, NTRK3, NCKAP1, XAF1, DEPP1, CEP19, DRC4, ASS1, RASD1, TICRR, SLC25A4, CMPK2, ETHE1, LOXL3, MAP3K5, EED, NELFB, MMP25, SPINK2, SLAMF6, ZDHHC13, MUSTN1, AMACR, SGO1, HOMER2, ZNF831, PC, CD276, NPTX2, RBM3, SLC35D1, JADE3, RPL26L1, DHRS9, MB, CDK3, PYCR1, UCHL1, SPACA9, CXCR6, CD1C, CDCP1, DLL3, TP53I3, ANLN, FZD9, ALPK2, SERPINB8, RBL1, DEPDC1B, KLRD1, PANX1, CEP112, RBPJ, COQ8B, TUSC3, OAS2, RAMP1, KCTD17, PHF23, SH2D2A, ZNF365, RSAD2, FSD1, B3GALNT1, LMCD1, CYTH3, LINGO4, TTLL1
Column: 13104_2015_1039_MOESM6_ESM.xls-Cluster7-Gene

Genes (122): S100A10, OAS2, PLEKHF1, PPTC7, CLDND1, TAGLN2, UBE2F, DCAF4, NCOA7, CHIC2, BMI1, MRPS21, EXOSC10, ABHD17A, RNASEK, ADTRP, RAB11FIP1, VRK3, RASSF2, CTCF, DEGS1, PRKCB, TRIM44, TRAT1, TXLNA, SNRPA, REPIN1, ITGB7, DNM1L, RNF181, BAG5, HCFC1, CLEC2D, TGOLN2, OXA1L, TBL1X, ARHGAP17, RPA1, CCDC32, NRDC, CLEC16A, BCOR, ASH2L, RASA1, CIAO2B, SRP68, IVNS1ABP, PTPN7, CDV3, KIF2A, IFI16, CLTB, HIGD1A, SDHA, DBNDD2, HAUS7, CMTM3, SP110, ZNF544, RBPJ, RABAC1, HPRT1, ESYT1, NDUFA9, SUSD6, CTSB, IDS, RPL26L1, BEX2, ANKRD13A, CENPV, CYBC1, PDCD2, SEC23B, HDHD5, MAPK6, XPNPEP1, POLR3A, STAT3, UCHL3, PRKCQ, TRAF3IP3, DRAP1, MLEC, COMT, IDH3A, ASAP1, FYN, TCF20, PSME2, MRPS27, MED16, PPP1R16B, PARP9, IRF9, TNFRSF25, ADARB1, GCHFR, SERTAD2, APBB1IP, BASP1, RBM12, PLGRKT, NUP160, CASP3, PTK2, PCMT1, DHX16, CD96, ZMAT3, ZC3H12A, CWC15, EXOC3, TMEM205, DDX23, ZMYND11, ZGPAT, UBE2L6, TOP1MT, NHERF1, PGM1, IKZF1
Column: 13104_2015_1039_MOESM6_ESM.xls-Cluster8-Gene

Genes (37): RPL11, TNFRSF25, PCBP1, RPL24, WDR1, DNAJB6, LDHA, ARHGDIB, SEMA4D, EVL, ITK, CIB1, LTA, MACROH2A1, GGA1, PTP4A2, ENO1, SMAP2, NFKBIA, TAP1, MYL12A, NBPF10, HNRNPR, JTB, ITGB2, LEF1, ITM2A, ATP6V0C, PABPC1, TMEM123, CCNI, SPOCK2, TNFRSF14, NUCB1, EIF1, CCND3, RPS17
Column: 13104_2015_1039_MOESM6_ESM.xls-Cluster9-Gene

Genes (158): JAM3, RHOBTB3, LRRC58, SELENON, OMA1, DEF8, SEC11C, PTPRC, FAM110A, FAM50B, WDR19, PMEPA1, CISH, SPTY2D1, DOLPP1, DCAF6, TRIM21, KIFAP3, FHL3, SEC31A, DUSP14, CDK7, TRIM25, SKIC3, FAM89A, TRAK1, NTMT1, GMCL1, LGALS8, MYPOP, RUNX1, NSMCE2, SETDB1, BTLA, TGFBRAP1, TIAM1, MAF, BRPF3, SLC37A3, TNIP2, ATF3, HSD17B10, CXCR5, TTC17, ADARB1, GIT2, MGAT2, MED16, ZFYVE21, CUL1, VOPP1, C1orf122, IKZF4, KDSR, CTSL, VAV1, RNF31, TATDN1, TMEM138, CD99, WIPF1, RDH13, NLRX1, MAP6D1, KLRG1, WDR7, ACSL5, ACVR1, NFATC3, CCDC50, LRRC8C, SOCS1, FAM20B, FURIN, LSS, PYHIN1, SWI5, MRPS23, CTSC, BCAS4, SIRPG, ZNF473, MOB3A, WNK1, GNG8, PRPF40A, ITGAE, RBCK1, EPSTI1, SLAMF6, TCEAL3, ASXL2, CD28, PRPS2, POLR3A, FERRY3, DSTYK, SLC41A1, ARL8B, TNFSF10, LYPLAL1, THUMPD2, STAMBPL1, IFI35, SNTB2, SNX4, XPR1, SF3B1, MLLT11, NAA10, PMF1, BABAM2, BPGM, SSBP2, GNG5, AMER1, DERL2, CCNB1IP1, IFIT3, EXOC2, SLFN11, NUBP1, ARL6IP6, CCDC106, ARHGAP25, FSCN1, GNG10, TRAFD1, TRPV2, AGK, PRDM4, HINFP, PPP1R10, TELO2, INSIG1, IVD, BCL11A, GRAMD2B, CARD8, TMEM70, CDK13, STOM, PHF19, UGGT1, MAST3, LIG1, YIPF1, PHACTR2, LRRN3, FLOT1, GNB1L, ENO2, CTSB, VWCE, MMUT, TTC39C, ZDHHC18, NOPCHAP1
Column: 13104_2015_1039_MOESM6_ESM.xls-Cluster10-Gene

Genes (264): KRTCAP2, DYNC2I2, TBC1D16, KLRD1, GAK, RTKN, LDLR, SEC24C, HSD17B10, TK1, ENY2, SRSF10, DHRS9, S100A6, NDUFB6, COX5A, SEC23B, IL9, RPS7, GALM, MELK, PSMC3IP, HJURP, GNPDA1, FAAP100, OCIAD2, VASH1, PEMT, TM7SF2, ATP1B1, SLC2A8, KCNN4, SRI, FEN1, KIFBP, GLRX2, TCEAL9, GUCD1, SRM, NDUFC1, TDG, COPRS, HMGCS1, APEH, CENPW, BOLA2, GLB1, DPP3, TGFBR3, PPP1R3F, AHCYL2, HOPX, CAB39, RABEPK, FABP5, POLA1, HIRIP3, GBP2, RASAL3, FAM43A, SMCO4, AUH, PSMA6, GEMIN6, PPP1R14B, PLPP1, RNFT2, SLC39A4, KDSR, REXO2, SLC38A5, LIF, TMEM97, BCAR3, SQOR, ENKD1, PPP1CC, RAD50, CCL5, EPDR1, RDX, RPL36A, CCL3, CCR6, PDCD5, PSMB8, NT5DC2, RORC, COPS6, FAM110A, FADS1, MFNG, FNBP1, IGFBP2, RASGRP3, NFS1, LRP8, CD151, CRIP1, THBS1, NME1, PTBP3, ZWINT, TIAM2, HIBCH, SLC39A14, CBX2, CDKN1A, CHN1, PIGF, MANF, MCM3, EVA1C, PIGP, CORO1A, PPME1, RAB8A, SERP2, C19orf12, CHCHD10, SNU13, EBI3, ZBED2, CAMK1, PDLIM7, INPP4B, SLX9, IMPDH2, DUSP23, NAPSA, DYNLL1, PALLD, PLP2, PPIA, VDR, CDKN3, NSDHL, CEP15, TMEM14A, CCL20, NDUFV1, DNMT1, LMNA, PRDX4, CMC2, WDR6, KIF15, KIFC1, INO80C, STAT1, NIPAL4, SULT1A4, HCFC1R1, LPAR5, S100A11, STIMATE, SNX5, CTSL, S100A10, TMEM147, PTGFRN, RGS16, EMC9, TLCD1, SEC61A1, HUWE1, FSD1, ADAM19, BATF, SFXN4, DIXDC1, CAVIN3, RAB23, GSDME, SLC27A2, MAPK13, ANXA6, AGMAT, CCR4, IL2RB, RCAN1, NDUFAF2, RDH10, TM4SF19, SPC25, ARPC5L, PRXL2A, NPM3, NCS1, IL1R2, DDIT4, SQLE, PCBD1, RYR1, ICMT, NQO1, IL24, ALDH7A1, FBXO15, F5, ANTKMT, PDIA6, PSMA3, NCAPD2, RFC4, CMTM3, C17orf58, DNAJC12, SLC25A4, CD70, ADCY3, CMC1, KIF11, IL32, TMPRSS6, GTPBP6, ACADM, BATF3, LRRN3, BHLHE40, SYT11, SLC25A1, COL6A3, CCL4L1, TNS3, THOC6, PSPH, CCL3L3, NHP2, STIL, CHRNA5, CSF2, CKLF, GJB2, FAM241B, AP1S1, MYB, ACOT7, WDR83, GGCT, ASPH, SLC39A1, MRPS22, DHFR2, PRORP, FAM174B, PTDSS1, CDK6, MCUR1, CD52, INSIG1, NOTCH1, MYO5B, LAIR2, SKA1, ELOC, KHDRBS3, MORN2, CKS1B, CDC42, SDHC, M6PR, NEFH, NCAPG
Column: 13104_2015_1039_MOESM6_ESM.xls-Cluster1_2_3-Gene

Genes (324): LINS1, ALG11, RORA, TAP2, RBM23, PGBD1, SLAIN1, RAB5C, LRRC8A, PYHIN1, PLLP, CDC42SE1, PI4KA, SKAP1, ABTB3, LONRF1, ZCCHC14, RAB27A, CASP4, C2CD2, CAPN15, FIZ1, GATA3, SNRK, AKAP17A, N4BP2, RAPGEF6, DUSP10, ALKBH8, ANXA1, RYBP, STAT4, CBLB, SGSM2, MYADM, PELI1, RCSD1, MAP3K1, JUN, SOS1, DHDH, TBC1D2B, MIDEAS, TYK2, P2RY10, UPP1, PRKCH, JADE1, CASP9, CHFR, PCGF1, UBA7, SGK1, RP2, TGFBR2, STAT3, NLRP2, ZNF821, CD84, SESN3, UBE2L3, PML, TMEM183A, PHLDA1, GRAP, OGFR, RAB43, RBCK1, CNIH2, PUM1, PHLDB3, TENT5C, ELK4, TMBIM1, CCND1, IL4R, TRIM39, TAGAP, MRPL2, GPRIN3, LY9, VHL, SIPA1, UBL3, ARID5B, SIRT1, FCMR, MUC1, RNF10, COL18A1, SMARCA2, TBC1D4, ST3GAL5, VGLL4, LAX1, CCNYL1, MEF2D, AUTS2, CASP7, CHD7, CASP1, ITIH4, TNFSF8, MYD88, ZC3HAV1, TRAPPC8, NINJ1, TRIM22, TMEM154, ZNF444, DIP2B, PPP6R3, RELA, LAG3, MAPRE2, TBC1D10C, LEF1, STING1, ST3GAL1, NFKBIZ, PLEKHM2, GFI1, PLCL1, DDR1, GSE1, SLC35F6, NIN, DTNBP1, TNFAIP1, HSH2D, CXCR5, ADA2, LPAR6, PISD, IL16, SMAD7, TIPE1, PRDM1, FCGBP, MBP, PDPR, LCP2, PITRM1, SBNO2, PAFAH2, MX1, BCL3, ABCC1, SNX29, NARF, CCNY, HAPLN3, IGF2BP3, TMEM131L, TRIB2, PARP11, NR1D2, XAF1, SSH1, NFATC3, SPON1, HELZ2, TNIK, PHF11, EDC4, PGGHG, RELB, SNRNP35, GPR18, ARHGEF3, TMC6, CYLD, SYTL3, RGS2, LCK, LAMP3, DHX58, DACH1, KLHL22, NRBP1, DACT1, MAPK11, PDE7A, TRIM56, NFATC1, ST8SIA4, FES, MAFF, IDS, BMPR2, GPR132, NUAK2, ZNF318, FYN, KLF6, ATF4, SLC66A2, IL10RA, IRS2, HOOK1, RGPD1, PDE3B, FAM184A, TOX2, HNRNPC, PTEN, RAB3GAP1, RALGAPA1, TLE4, DAPK1, SYTL2, SEC16A, IRF1, REC8, ZDHHC14, IVNS1ABP, NBPF12, RGS1, ARID5A, UHMK1, ZAP70, PDE4DIP, GIT2, RCE1, OCIAD2, GALR2, TRAK1, HIVEP1, UGCG, LRRFIP1, FOXO1, SOCS3, HABP4, AXIN2, RPS6KA5, ADD3, BIRC3, PNPLA7, CYSLTR1, CERS6, IGFLR1, SP110, WDR82, LEPROTL1, GBP1, OPA3, ARHGAP9, TSPAN9, MX2, RRBP1, GALNT10, ELL2, EPHA1, LITAF, DCP2, DDX17, VPS37B, INF2, RPS6KA2, AKAP13, FLVCR2, CIAO3, TRIM8, SMAD3, SPIN1, ALDH6A1, RAPGEF1, IPCEF1, RBMS1, MAL, STAT2, GBP5, JUNB, FAM107B, NCALD, MAD1L1, ZNF234, KRAS, FRAT2, LRATD2, SYT15, UBR1, GRK6, PNPLA8, PRKX, SERPINB1, MAP1LC3A, ELF2, NMI, CDK13, IRF7, SPSB1, RASA2, CFAP36, CAMSAP2, EIF2AK2, IFT20, CTC1, CTDP1, USP3, SULT1A4, PTGER2, FIG4, SMPD1, TMEM140, RNASEL, CYTH1, ENTPD4, CCM2, TOP2B, CCNL1, UBASH3A, NPAT, BCL6, ZBTB17, LYSMD4, TESPA1, ATM, PSMB8, SGPL1, SAMD3, GIT1, RIPK1, CELF2
Column: 13104_2015_1039_MOESM6_ESM.xls-Cluster4_5_6-Gene

Genes (607): ICOSLG, DEF8, LTA, ADGRG5, RAB38, SIRPG, IL4, BCOR, FRAT1, PMCH, FAM167A, SELENON, CDK7, EXOG, TIAM1, CMTM3, IL17F, ITK, PTCHD1, PPFIBP1, AGK, AMMECR1, ZGPAT, KIF14, RBM12, THUMPD2, TTC17, ABHD17A, KIF1A, CCDC32, CD276, NEK1, NFIL3, TMEM273, ZNF473, TNFRSF10D, MED16, TSPAN13, CCND3, SLC35D1, RPL37, CTSB, RASD1, ZFYVE21, TMEM138, PTHLH, SPACA9, TATDN1, TNFRSF14, SSBP2, VOPP1, TRIM6, SEC31A, HVCN1, BCAS4, MUSTN1, INAVA, NKD2, VLDLR, PMF1, FAM110A, TAGLN2, KLRG1, NCEH1, NEIL3, RPL24, PLGRKT, ACSL5, PTGIR, IL26, SEC23B, ASXL2, LINGO4, C1orf56, RAMP1, IRF9, HAMP, TSHZ2, PPP1R10, MAST3, MCTP1, RBM3, MMP25, PPTC7, RDH13, TP53I3, UGGT1, UBE2F, ABCG1, FNDC9, ZMYND11, ETV5, TRIM25, TNIP2, DHRS9, NCALD, GNB1L, PRDM4, ASH2L, MLEC, PHF23, NUP160, NANOS3, DRC4, MB, TRPV2, HOMER2, KCNJ2, TRAF3IP3, CEP19, IL1R2, CTSC, TCEAL3, F2RL1, AMPH, PCMT1, CARD8, TMEM205, RPA1, NFATC2IP, MSH5, APBB1IP, BPGM, OSBPL10, ZC2HC1A, LIPG, SERTAD2, GNG11, OASL, IL9R, PMEPA1, TRAFD1, ZBTB7C, KATNAL1, IFI16, NRDC, IKZF1, MMUT, LRRC32, CCNI, RASA1, PRPF40A, NBPF10, SEPTIN11, SLC41A1, SLC25A4, GNG8, DEGS1, PTPRC, PARD6A, PSME1, FUT8, CENPV, GSTA4, GAD1, TMEM200A, PROS1, MACROH2A1, LAIR2, WDR19, STAMBPL1, CCNL1, CD96, CIB1, ANLN, B3GALNT1, DEPDC1B, ASAP1, RBCK1, KIT, LEF1, STK11, GIT2, FAM162A, CD99, IVNS1ABP, TNFRSF25, NPTX2, C10orf67, PHEX, CLDND1, ELL3, PTPRR, MAP3K20, LRRC8C, TLCD5, CYTH3, PC, HIGD1A, RPL11, JOSD2, VRK3, CHIC2, NTMT1, WNK1, VWCE, CALD1, HAUS7, LOXL3, FAM20B, CHST3, RAB13, OAS3, HSD17B10, IL23R, PRKCB, SGO1, LINS1, CCDC50, TMEM154, ARHGDIB, MRPS23, ANKRD35, CYBC1, NUP50, RPL26L1, PRKCQ, LSS, CLTB, CIB2, CCNB1IP1, ENO1, MLLT11, ESYT1, ARL6IP6, LGALS8, DHODH, CD1C, PTP4A2, RAB23, CUL1, LARP6, ITGB2, EPSTI1, EXOC3, IKZF4, CCL22, MAP6D1, C4BPB, XAF1, COL6A1, LRP11, ID1, FSCN1, JAG2, RNF31, PLPP5, CXCR5, PHF19, MICAL2, TTLL1, BDH1, PTMS, BTLA, SLAMF6, BASP1, TAP1, BABAM2, DHX16, CAMTA2, NELFB, PTK2, CYB5R2, GAL, NHS, RTL8A, PCBP1, ITGAE, RNF181, DIXDC1, SP110, JADE3, VAV1, SETDB1, ARL8B, CDC42BPB, RNASEK, ROR1, NUBP1, CNP, ENO2, TBL1X, TSPAN17, OTUD7A, LRRN3, SPR, ATAD5, DBNDD2, MYPOP, BMPR2, ITM2A, KIF2A, ME3, FNBP1L, PSEN2, REPIN1, CMPK2, ATL1, FAR2, POLR3A, CD28, DNAJB6, FURIN, PHACTR2, PDLIM7, SLFN11, DAZL, SAMD9L, ANXA2, TELO2, CD1B, TMEM70, ZC3H12A, TXLNA, NAT14, UBE2L6, SYP, RCBTB2, IL22, MAP7, IL12RB2, KLHL13, CTSL, PARP3, ZNF544, LIG1, TM7SF3, FOXP4, PSD3, IMMP2L, L3HYPDH, CTHRC1, SOCS3, RYR1, CLEC2D, SCLY, OAS2, ARRB1, SEC11C, AFAP1, SWI5, PLAGL1, SIPA1L2, CIAO2B, YIPF1, GRAMD2B, LRRC58, FYN, NIPAL1, CTDSP1, ZNF831, SNX4, KLRD1, HDHD5, ARHGAP17, ADTRP, IL2, DUSP14, TUBB3, GCNT1, CYTL1, RSAD2, FAM50B, ZDHHC13, ARHGAP25, RHOBTB3, DPCD, AMACR, FHL3, SOCS1, RPS17, LDHA, ETHE1, HSD11B1, EVL, DRAP1, ING5, TRIM21, BMI1, NUCB1, EIF1, ANO7, TRIM44, SKIC3, STOM, WIPF1, RPS6KA4, SEMA4D, SYNE2, TYMP, GGT1, NPDC1, ADARB1, IDS, HNRNPR, DACT3, LMCD1, RBL1, ALDH4A1, PRICKLE1, NDRG4, RAC3, DCAF4, COL15A1, GNG5, ALDOB, MAP3K5, AP4M1, MGAT2, MOB3A, TMEM123, MRPS27, C2CD2, NOPCHAP1, ALDH7A1, WDR1, CASP3, NFATC3, MRPS21, CXCR6, CHEK2, DSTYK, AIM2, FBXO6, KLHL15, SIRT5, RGMA, RGL1, ZMAT3, ATF3, XPNPEP1, ASS1, RGL2, TICRR, NFKBIA, SYNGR3, AMER1, CTXN1, KCTD17, IDH3A, OXA1L, SH2D2A, CDV3, SHISA2, TUSC3, TNFSF10, ATP2B4, COQ8B, JTB, PDCD2, KIAA0040, EFCAB11, CDR2L, PPARG, ARHGAP27, PRG4, MID1, NHERF1, ANKRD13A, NAA10, CLIC5, CXCR3, SERPINB8, SDHA, SLC35G2, MYO5C, PGM1, MYL12A, SPTY2D1, EXOC2, ATP6V0C, NCOA7, SNTB2, DOLPP1, ANKRD6, RIOX2, ZNF365, NDUFA9, PARP9, TRAT1, CDH1, GNG10, RABAC1, BCL11A, CTCF, INSIG1, NSMCE2, ZDHHC14, SUSD6, NLRX1, TXNDC11, SFTPD, HCFC1, PYCR1, SPOCK2, TCF20, PPP1R16B, DUSP10, MCOLN2, FLOT1, IFNG, LYPLAL1, TTC39C, STAT3, SNRPA, ANG, PDE7B, PABPC1, CXCL12, MAPK6, IFI35, CDK3, COMT, SF3B1, CISH, SLC37A3, SULT1A4, CDK13, CCDC74A, SPINK2, CASP4, TIPE3, TOP1MT, FERRY3, CEP112, NCKAP1, C1orf122, BEX1, TSKU, WDR7, IVD, RAB11FIP1, TSR1, LPCAT2, RBPJ, PSME2, TIFA, EPHX2, FAM89A, BAG5, GPR174, DCAF6, NTRK3, DLL3, HPRT1, DNM1L, BEX2, S100A10, MUC1, KIFAP3, TRAK1, EDARADD, ZDHHC18, SRP68, PTPN7, XPR1, EXOSC10, P4HA2, FZD9, CDCP1, GMCL1, GCHFR, DLK2, PLXNB1, ITGB7, UCHL1, AFF3, PRR11, IFIT3, ACVR1, TGOLN2, PANX1, ANKRD17, DDX23, DERL2, PYHIN1, CD1A, MT2A, HINFP, H4C8, RUNX1, KDSR, PRPS2, BRPF3, TEAD4, CCDC106, RASGRP4, GGA1, DEPP1, HAGHL, GUCY1A1, TGFBRAP1, TAC1, OMA1, RASSF2, CLEC16A, EIF4EBP1, JAM3, CABLES1, FSD1, CWC15, SMAP2, UCHL3, ALPK2, EED, MAF, PLEKHF1
Column: 13104_2015_1039_MOESM6_ESM.xls-Cluster7_8_9_10-Gene

Genes (160): ZNF629, ZNF212, ZNF236, ZNF426, PPARA, CIC, FOXJ1, TSC22D1, TCF25, RELA, ZNF665, UBTF, ETV2, ZFP64, NR2E3, GLI2, NFE2L2, JUNB, USF2, ARNT, ZNF207, ZNF222, TSHZ2, ELF2, ZNF93, MLXIPL, ZNF189, ZBTB22, ONECUT2, MXD3, RXRB, PATZ1, ZNF44, ZNF562, FOXJ3, ESRRA, HSF2, PITX2, CDC5L, ZHX3, ZNF584, PRDM9, MGA, ZNF442, ZNF195, KLF12, ZNF350, TRPS1, ZNF544, ZNF639, DMTF1, CAMTA2, ZXDC, ZNF518A, ZNF14, ZNF750, ID2, TCF3, STAT3, ZKSCAN3, ZNF419, MNT, ZNF32, ZNF669, CLOCK, E4F1, CREB3L1, ZNF415, BMAL1, SMAD5, PRRX2, MAZ, NFE2L1, HOXC13, TFAP4, ZNF277, NKRF, CEBPB, ZNF646, GABPB1, ZNF574, IKZF1, HOXB3, ZNF444, ZBTB33, ZNF85, TBX1, FOXO4, PAX5, POU2F2, MYBL2, ZNF329, MYC, SMAD1, TCF20, ZNF384, CREBZF, YY1, EVX1, SRF, ERF, ZNF24, TCF7L1, ZNF552, ZBTB7A, ZNF611, ZNF675, POU6F1, ZBTB17, ZNF551, ZNF573, ZNF76, ZSCAN12, ZNF692, ATF6, ZNF181, HMX1, ZNF580, ELK1, ZNF117, GLI3, ZNF219, ZNF282, ZNF146, HOXA4, RERE, REST, PREB, BMP2, SNAI1, NFATC4, CASZ1, MYT1, ZBTB11, POU3F2, DDIT3, NFYB, RCOR3, ZBTB40, HSF4, ZFX, SOX15, ZNF248, TUB, HOXC4, NR1D1, ZNF592, ZNF672, HOXC8, CXXC1, ZNF468, PHB2, CIZ1, IRF9, FOXJ2, PRDM4, FOXH1, ETV7, ZNF80, TOE1
Column: 13104_2015_1039_MOESM8_ESM.xls-General-General_expression

Genes (349): PPARD, SPDEF, HIVEP2, SP3, HBP1, PRDM12, ZBTB18, ZKSCAN4, ZNF200, BCL11A, ASCL1, SP2, TGIF1, SPIB, FOXO3, ATF2, ZNF280D, CREM, MAFB, IRF1, ZBTB48, RUNX3, EHF, TBX3, SALL1, TEAD4, ZBTB38, DR1, IRF7, GCM1, EGR2, SATB1, MZF1, MYCN, PKNOX2, HIC2, IFI16, TWIST1, PAX1, LHX3, TCF21, SMAD3, NEUROD2, HOXA10, RORC, HOXB13, NFE2L3, ETV5, POU1F1, NFIB, BACH1, TEAD3, FOSB, NFE2, ZNF280B, BHLHE40, HHEX, NR3C2, MEF2D, DBP, ZNF12, ZBTB32, ZNF273, NR1H4, NR4A2, REL, NFIC, DRAP1, MLXIP, SOX4, FOXF2, EGR4, HMBOX1, EPAS1, ARID5B, ZNF365, NR3C1, ETV1, ZNF394, ZNF688, KLF10, NPAS2, HOXC10, MAFF, THRA, MYT1L, IRF2, VEZF1, TCF12, ZSCAN18, TFDP1, OVOL2, ID1, JUN, ZNF532, PRRX1, KLF2, ARNT2, LHX2, BNC2, MYBL1, IRF8, ARHGAP35, ZNF337, SP110, HNF4A, HOXA11, ESRRG, TP53, ZNF43, KLF6, MSX1, SOX5, SATB2, SALL2, ZSCAN5A, CREB3L2, DLX2, SNAPC4, RCOR1, SNAI2, CREBL2, HNF1B, PBX2, ZNF839, NKX2-5, SOX10, ZNF331, ZNF292, ZNF395, HOXD9, HEY1, GATA6, RUNX1, FOXN3, BCLAF1, TSC22D3, ZNF217, TBX2, CUX1, ATF5, HES1, ZNF423, ADNP, CAMTA1, NR2F1, IRF4, AR, RBPJ, ZFPM2, FOXG1, ZBTB1, KLF4, TP63, BACH2, PAWR, YBX3, ZNF652, EZH1, ZBTB16, BCL6, ZNF467, SMAD4, NKX2-2, CUX2, ZNF267, ZEB1, ZNF536, SOX17, NR1H2, NR1I3, KLF3, PKNOX1, NFATC3, ZNF593, LYL1, EMX2, KCMF1, CREB5, TFCP2L1, FOXC1, CREB1, ZEB2, PLAGL1, E2F3, ZIC1, ELF5, KLF9, TCF7, TCF7L2, TBX19, DLX5, ETS2, TAL1, ELF3, PLAGL2, ZBTB20, SOX9, PAX8, HOXA9, NFYC, CEBPE, HOXB2, MEF2A, MSX2, MEOX2, ZHX2, KLF1, TSC22D2, FOXF1, ZFP36L2, SOX11, STAT6, NFKB1, NKX3-1, HIF1A, STAT4, ZNF747, KLF11, HLX, ERG, NR1I2, MEIS2, TCFL5, ID3, CBFB, MEIS1, HOXB7, FOXE1, ZNF83, STAT1, TBX21, WT1, JUND, GFI1, XBP1, HOXC6, MYB, ZNF266, RXRA, MXD4, NR4A3, KLF13, WIZ, ZFHX3, FOXM1, DPF2, ZNF91, MYF6, FOSL2, NR2F6, HIF3A, RFXANK, SOX13, RFX5, ELF4, NR1D2, UBP1, BHLHE41, MEF2C, VDR, EGR3, AHR, ZIM2, ST18, LEF1, MLLT3, NSD2, TFAP2A, INSM1, TCF4, MECOM, SMAD2, ZNF473, ZNF358, DEAF1, RREB1, ZZZ3, GATA3, EZH2, EGR1, NFIL3, ZKSCAN1, ZNF7, SIX3, TFAP2C, KLF5, PHF20, GATA2, ZBED1, NR2C2, NR2C1, PRDM2, TSC22D4, NEUROD6, CREB3, FLI1, BCL11B, ZNF143, RFX2, DMRT1, ZNF451, FOS, NR4A1, SREBF1, NR1H3, ZMAT3, FOXO1, STAT5B, ZNF274, TFEB, MYNN, PBX3, HOXA5, FOXK2, OLIG2, ZNF410, NR5A2, LHX6, GRHL2, ESR1, RARA, SPI1, SOX12, NR2F2, ARID3A, ELF1, IRF3, CTCF, NKX2-1, MXI1, ZNF148, PITX1, ZFHX4, ATF1, OSR2, NR0B1, HLF, MLX, MAX, MAF, MITF, DLX4, SIX6, GATA4, GMEB2, ATF3, ZNF22, FOSL1
Column: 13104_2015_1039_MOESM8_ESM.xls-Specific-Tissue_specific_expression

Paper: PMC4373352 (part 1 of 3)
